Paper: PMC7686508
Source: Rummagene, which extracts columns of genes from supplementary tables. Genes are given as human symbols even where the study used another organism, and not in the table's order.

Column: fcell-08-594203.nxml--Mitophagy_regulator
Caption: promoters or tumor suppressors seems to be highly dependent on tumor type and TME (**Table 1**)  Role of mitophagy regulators in tumorigenesisBNIP3BNIP3LCeramideFUNDC1PHB2PINK1PRKN
Genes (6): BNIP3, BNIP3L, FUNDC1, PHB2, PINK1, PRKN
